Source: Rummagene, which extracts columns of genes from supplementary tables. Genes are given as human symbols even where the study used another organism, and not in the table's order.

Genes (5): QPCT, VCX, PRSS3, BCR, PC
Column: fgene-10-00157.nxml--Region
Caption: of AD, we use NOA to enrich the GO annotations underlying these gene modules. **Table 2**  The enriched GO biological processes in the identified AD biomarkersCEL, FABP2, SORL1CEL, FABP2CELTNNI3APOH

Paper: PMC6422912
